Paper: PMC3349738
Gene lists read by software from the paper's tables and supplementary files (Rummagene). Names were converted to human gene symbols, whatever the organism studied; row order is not kept.

Column: pgen.1002700.s003.doc-0-Gene_Symbol
Caption: 117 were under-expressed in the R+P cell populations compared to the P+R cell populations (**Table S1**)  Differential expression of 157 genes related to cancer development and progression resulting from microarray analysis of R+P and P+R cell populations(DOC)  Click here for additional data file
Genes (39): AGO2, KLF5, AGTR1, ISG20, WASF1, BEX2, PLAAT3, IL1B, EGLN2, GNG2, MAPK13, EIF2AK2, ALDH1A2, IFI6, ERBIN, ARHGDIB, TSG101, ISG15, TNFRSF21, INHA, CAPN5, TMEM176B, PARP9, FOSL1, ISOC1, SPRY4, IL1A, BCAR3, YARS1, JUP, CTSZ, N4BP1, CCND1, DIRAS3, IFIH1, TPD52, TAGLN2, MLLT3, RIGI

Column: pgen.1002700.s003.doc-1-Gene_Symbol
Genes (116): ANGPTL2, MFGE8, PDLIM2, IFNAR1, CCN5, LOXL1, SERPINE2, LAMA4, IFNGR2, PDE3B, MDM2, GPX3, FBN1, APOD, S100A4, PTPRS, LTBP2, EFS, PRELP, THBS2, SOCS2, THBS3, EMILIN1, DPYSL2, LOXL4, ACSL5, COL1A1, FYN, PDE5A, SNAI2, RAMP2, KLF4, CFH, SERPINF1, SFRP1, CYP11A1, CNN1, ADAM12, PXDN, FAS, FLNA, IGFBP6, SERPINE1, CCND2, TCFL5, PLXNB2, FOXP1, PALLD, COLEC12, VCAN, B4GALT1, ALPL, ITSN1, TPBG, IL1R1, TFPI, LRIG1, TNFRSF6B, RTKN, PLSCR4, CFB, COL3A1, SEMA3C, GNG11, HSPB8, FMOD, LUM, OLFML3, FGF10, STEAP2, SERPING1, C3, BGN, PTX3, TBC1D2B, CNN2, ENG, PRRX2, BCAS1, PCTP, TGFB1I1, PHGDH, MLF1, ADA, COL6A1, COL1A2, ENPP2, EPOR, CXXC5, NFIL3, CAMK1D, NUPR1, SRPX, PCSK6, LOX, ARHGEF2, COTL1, PROS1, DCN, ACKR3, NID1, SPARC, ECM1, SFRP4, IRAG1, COL6A3, MYH10, COL4A1, PDGFRL, PCOLCE, SIRPA, ROBO1, PDGFRA, DPT, MEOX2, GSN
